Gene lists read by software from the paper's tables and supplementary files (Rummagene). Names were converted to human gene symbols, whatever the organism studied; row order is not kept.

Genes (5): MYOG MYOD1 PAX7 MYMK RPS17
Column: v1.xml-Table_1-Genes

Paper: PMC13500938
